Paper: PMC10265985 (part 6 of 28)
Gene lists read by software from the paper's tables and supplementary files (Rummagene). Names were converted to human gene symbols, whatever the organism studied; row order is not kept.

Column: pnas.2300052120.sd13.xlsx-Astro_II-GeneId
Caption: Dataset S13 (XLSX)  Click here for additional data file
Genes (1474): ARMC9, ABCD2, RPS6KC1, PDZRN3, CAP2, COMMD10, ITGB3BP, PPP2R5C, HNRNPA2B1, ROBO1, NR4A2, PER3, CD59, BID, LRRC49, PPP2CA, RAPGEF3, CEP112, KIAA1328, PAQR3, HSPH1, GIPC2, GRAMD2B, GPC6, ETV1, DNM1L, NCOR1, SLC27A1, PTPN9, EHMT1, WWOX, STX8, ATXN10, AP5M1, KMT2A, RERG, DPP6, CHD1, STK17A, AHCYL1, BCR, CD44, LIMS1, LRRC28, NFIC, ERCC8, TAF4B, PPP2CB, STK40, KIF16B, MTMR1, ZNF10, GPR173, SGMS2, HSD17B7, NCAM1, FOXO3, AKAP9, GPBP1, MEST, NFKBIA, SERPINE2, VPS53, DGKG, TBCK, PCBP1, TENT4B, EFR3A, ZFAND2A, AMOTL2, UBXN2A, YWHAG, ASH1L, RANBP2, PDE3B, PCSK6, EMID1, SNED1, TMEM165, GRIK2, SEPSECS, CEBPD, PRKRIP1, PTK2, ZFHX2, MAP2K3, GAREM1, TMTC1, CAMK2B, VPS13C, RBFOX1, CCDC6, NAA35, RPL37A, TMEM164, CSF1, PDE4D, SMIM8, ATP13A3, PEX2, PIBF1, ADAM32, DIPK1A, EGF, PTPN22, ANO6, B3GLCT, MERTK, BBS2, ZNF609, POU2F2, FGF14, PTN, TRIB1, HMGN3, MED12L, PHF10, VWA8, SLC7A2, HSPE1, WDPCP, PRRC2C, DDR2, MBD5, MINK1, UBE2D2, LRBA, LRRN3, CSNK1A1, KANSL1L, HELB, MCL1, CSGALNACT1, BAG3, CENPV, CCT5, MAN1A1, F3, DOP1A, SBF2, C2orf72, SNRNP70, DPP7, GRID1, CCT6A, EMP1, EMX2, GCC2, TCHP, NSD3, SARAF, HEATR5A, RASSF4, ERC1, CTXND1, NAV2, RPS27, UFSP2, PI4K2B, YWHAQ, ARHGAP31, TTC17, RPS9, TMOD2, IRF2BP2, DRC11, INVS, CMYA5, HIPK1, PPP3CA, DAAM2, HGF, MAPT, TMC4, DHDH, SEMA3A, CNN3, CPQ, LRP6, SQSTM1, PNN, TMEM47, VIM, TYW3, PRPF40B, CCT3, WWC1, MRPL18, ELOVL5, DNAAF9, NUDT4, TPCN1, XPO1, RBM28, MAP4K5, RANGAP1, FOSL1, MAP2, DDX17, TBL1X, KAT6B, PI4KA, KCTD7, TMEM232, FERMT3, DPP8, GPATCH8, RNF19A, SPMAP2L, TPR, MEAK7, JUN, NINL, FRMD5, PTPRZ1, TP53BP1, EXOC4, ZNF780B, ZMAT1, IFT88, ZNF532, PCDH17, UBR1, DARS1, CAT, SH3BGR, HS3ST5, RGMA, ADAM9, SDK2, KIAA1671, EFTUD2, SIPA1L1, PWWP3A, ADAMTS9, ACSBG2, ACAP2, WNT5B, HIVEP2, GRIA2, ACTB, KIAA0319L, SPECC1, SFXN5, MTA3, CCDC171, RBKS, PPP1R3C, ABLIM1, AUH, FOXP1, STXBP5, POLG2, BANP, PRR14L, DNM3, ATP8A1, BTBD8, DGKB, GRAMD1B, FBXL7, PPP6R2, MKNK2, HIKESHI, ACADVL, CTNNB1, EPAS1, IQCK, PAMR1, JUND, RNF122, KLF12, CHCHD3, GNA14, JAKMIP1, CPLANE1, WIF1, KDM6B, COP1, RNF180, SLC35D4, ACACB, RAD9A, ATG10, ROCK1, PHF21B, MARCHF6, EGR1, MOB4, MTHFD2L, ZHX3, SLC3A2, RGS7, BICC1, PCDH9, SLC25A17, GOLGA8A, FARP1, SPTSSA, SORBS1, RYR3, ADA2, B4GALT5, EIF5, ECE1, DNAJB1, NCOA1, DOCK1, MCU, STAT3, STON2, DNAJB4, PSME4, EEPD1, YARS1, CCDC191, BRINP1, ATF3, ZNF710, MAP4K4, GRAMD1C, ARB2A, CCSER2, RUVBL2, GFPT2, AFDN, CUEDC1, ATP9A, DLG1, SAP30BP, APBA2, RFTN2, SMIM20, MEF2C, TIMM23B, ALDH1L1, SFXN1, KTN1, MTSS2, ETV6, RBAK-RBAKDN, SCMH1, RAPGEF2, ST3GAL1, AP3B1, RYK, CCT4, TECPR2, CACYBP, NAA16, CLIC4, ZFP36, RELCH, HSPA6, FNDC3A, GLI2, UNC79, SGIP1, LCNL1, FAM171B, TAFA5, FGD4, TMEM260, WDR73, GPT2, CLIP1, EZH2, SEMA4A, CERS4, SORCS2, ANAPC16, IDH1, EZR, CCN1, NOCT, PTPA, SLC33A1, CSNK1E, PRRX1, LATS2, ACACA, NRXN1, NASP, PPP1R15B, IPO7, RPRD2, PDXK, SYNM, ZNF292, ACTN2, CLASP2, SPTAN1, AKT3, PCDH10, SLC39A14, UAP1, CRY1, FTO, EEF1A1, AHCTF1, PNRC1, PEA15, ATP2C1, ENOX1, ERCC1, GPN1, TSC1, GOLGB1, STXBP6, GRIN2C, LRP1B, CCND2, ARID1A, ELL2, SLC25A48, ACYP2, RHOQ, ARRB1, ADGRL3, MAGI3, QKI, PEAK1, ATXN2, ATP5F1B, ZNF326, TRAF3, TUT4, TOGARAM2, PPP3R1, PRDM2, DMTF1, ANTXR1, ITPKB, COPA, HBP1, CFAP47, TCEAL9, PLD5, SLC1A2, TEX14, PTGDS, ATP2B2, PRDM16, HDLBP, PIAS1, ADD1, FOS, FAM193A, CYP46A1, HERC3, WDR59, DSE, NPL, DECR1, CHD6, CASKIN1, CSRNP1, CNTNAP2, PSD2, SCN11A, RHOJ, STIP1, TYW1, FHOD3, ADGRA3, HDAC4, ATRX, SH3RF1, RNF43, CAMK2G, CDHR3, IRF1, DGKD, CLU, SEZ6L, TNRC6B, PAN3, ETFA, ARID5B, ZNF827, NRP1, FAF1, SLC6A11, EIF1, GNAS, WNK2, MTOR, CCNL2, PARP6, DNAJB2, MICU2, BLTP1, CRYAB, ZNF254, KIAA1755, CACHD1, KIAA0319, RABGAP1L, ALDOC, CAMK2D, DPH6, RNF10, TRIP11, DYNC2H1, RNF169, STK33, CARMIL1, GPHRB, DSEL, HSD17B12, ZNF75A, VPS45, SNX3, KANSL1, SRRM1, HSPA1A, POU6F2, ZHX2, SAMD4A, SCGB2B2, FTH1, IER5, FBXO11, HUNK, PDGFRB, PIK3R3, MGAT5, P4HA1, ARNT2, HRH1, DISP3, TUBB2B, IRAK1BP1, STOX1, CHST9, ITGB8, HSPA4, CXCL2, APC, GRIA1, SMG6, ENO1, RGN, CEP192, GPR75-ASB3, MARCHF7, DNAJA4, TMEM132C, LYPD6, ARHGAP24, NAV1, CDKL1, SPOP, ACSL3, RIMS2, CERT1, PEG10, UPF3A, ZC3H11A, CAPZA1, TDRD3, SLC24A3, MYO15B, IL17RB, APC2, PHACTR3, JARID2, MRTFB, CABLES1, UGGT2, ID2, NRG2, MED13L, ACSBG1, NKIRAS2, ADHFE1, CHFR, FGF1, TPT1, PDE5A, OVCH1, SLF2, DAB2IP, DMGDH, TET1, OSBPL1A, TAPT1, ENAH, ASXL1, HERC1, NALF1, DNAJB6, FOXG1, EXOC1, TRPC4AP, TULP2, FNBP4, MGMT, BIRC2, BMPR1B, CCDC57, HSPA4L, HNRNPC, SAMTOR, ABI1, EFR3B, FUS, KCNIP1, SMARCA2, ERCC6L2, ANKRD17, HSPA1B, C17orf67, PTPN13, TNC, BOD1L1, ARL5A, PPARA, RGL1, WRN, CCT2, EPS8, TNS3, SYT17, NEK11, LARP1, PRICKLE2, KAT2B, ALDH7A1, OLFM2, ZNF516, DUSP16, FYN, DCLK2, JMJD6, PABPN1, SDC2, TAF15, FAXDC2, PGK1, CEMIP, GABRB1, VPS35L, RYBP, MAIP1, COLEC12, SKIC3, SRPK2, FMR1, MYH9, TEX2, SOD1, KDM5A, BRWD1, MAOB, ZBTB38, PUM1, ARHGEF10, PNLDC1, RHPN2, NUCB1, LRRTM2, NEO1, LIMCH1, GYS1, HNMT, PTGES3, USP40, CEP350, SEMA4B, PLVAP, MAPK4, SPPL2B, PAAF1, APTX, FSTL5, ZNF331, OAT, ZRANB2, KIF2A, CREB5, FAT3, AKAP10, CCDC13, COL18A1, PLXNB1, CTNNA2, TEAD1, SEPTIN7, RNF13, TP53BP2, TLN2, RB1CC1, LAMC1, PRPF38A, MPHOSPH9, ELOVL6, ZNF98, IFRD1, CHN1, PIP5K1A, SPRED2, AGO4, EIF1AX, DENND1A, NFYC, BABAM2, LAMB4, SEL1L3, DMXL2, WDR20, HNRNPDL, ACSS1, GLS, HSP90AB1, GDPD1, ERI3, ZKSCAN1, DERA, PHYKPL, LYN, AGAP1, TANC2, PALLD, SPON1, MEIS2, SEC63, GPM6A, THSD7A, AP4B1, UBE4B, KIDINS220, AKAP13, PLCG1, TRIM69, SGK3, ACSS3, HSPD1, ATP9B, SLTM, CDH10, MAGI2, MAN2A1, MFHAS1, FAM168A, CGAS, NFX1, MDN1, WDFY3, SIK2, RNF111, MPPED2, DENND2A, KATNBL1, INSR, G3BP1, TMEM132B, SF3B1, TSHZ1, ITSN2, RAD52, SRGAP1, FNDC3B, ADCY8, LDLR, GEM, ZNF24, DMD, SUSD4, GNPTAB, CCAR1, SOX6, NFIA, PAPLN, RBFOX2, PPP1R15A, SUFU, VAPA, SHOC1, TMEM108, LRRC3B, TASOR2, EEF1G, SLC38A2, BAIAP2, NR2F1, SLC5A3, DNTTIP2, PREX2, SHB, NTRK3, SLC7A5, USPL1, DNMT3A, SPSB1, EVL, RSRP1, ANKS1A, FBXL17, TENM3, STPG4, TECR, LUZP1, NUDC, OPHN1, CST3, SMARCC1, NR4A3, PDE9A, ANO5, MYO10, NIPSNAP2, CCDC81, TJP1, KIAA0825, MMP16, ANKIB1, TARS1, PLEKHG1, ANXA5, PGAP1, HIP1R, RFX3, ANKDD1A, MORF4L2, TSPYL4, ARHGEF4, ABTB2, PDE3A, SCARB2, RPAP2, YTHDC1, RPS6KA2, CEP85L, PPP1R12B, FKBP4, DENND4C, BMPER, TMEM123, NOP58, BCL6, ABCA8, SNX29, FAM171A1, PDE10A, AGL, CEMIP2, SOX9, CBFA2T2, LSMEM1, TESK2, SLC14A1, RIN2, PDLIM5, MAP4K3, CDH20, OGA, NUDCD3, ASAP1, C2CD5, YAP1, CWF19L2, SLC4A1AP, AKAP6, SIPA1L2, POU2F1, CIRBP, MOB1B, RYR1, CHLSN, CELF1, PLA2G4C, DYM, FOXN3, OPA1, UBB, TUBA1A, TSPYL2, FCHSD2, NR4A1, AKAP7, NUDT9, GLIS3, SEPTIN11, CTDSPL, XRN1, NUP214, ARGLU1, ERBIN, PROX1, MPHOSPH8, MVB12B, GCNA, EIF2AK3, CHADL, MRPS6, MYO9A, NBEAL1, RUFY2, PPFIA1, PIK3C2A, SMS, BCL2L15, SON, C2orf69, SNAP23, NFIL3, GBE1, PCSK5, CRPPA, CRADD, SPTBN4, NPAS3, CPEB4, DIP2B, AUTS2, RTN4, SETD2, FRMPD2, ZNF277, CACNA2D3, RUFY1, CEP164, KCND2, RORA, ITFG1, CDC16, BRINP3, FXR1, FTL, ANKRD36C, GLI3, HIPK2, CIRSR, DDX46, TLK2, ZZZ3, SETD5, MTCH2, APOE, TUBA4A, HIF3A, PPP1R9A, ALKBH5, ANKRD36, FGFR1, ST6GALNAC6, SUMF1, BCKDHB, SMAD1, OAF, NSD1, LARGE1, MKRN3, GJA1, CHORDC1, ZFP36L1, MAP7D2, CDK2AP1, MIB1, REV1, SPRY2, ERGIC1, SIX4, RAB21, EPN2, CPEB2, MGA, ARMCX5-GPRASP2, HSP90AA1, RGS9, FGFR2, FAS, STAG1, BRIP1, LARS1, BTBD9, CSTPP1, ARMH4, IRS1, DOCK4, SEM1, FBXL14, WHRN, IDH2, RNF213, IBTK, SLC6A1, USP54, SPTBN1, UQCRC2, NCEH1, GPI, CLYBL, CDKAL1, IGFBP5, ZNF800, GABRG1, LUC7L, FARS2, LRRFIP2, EFNB2, SCAF4, FOSB, CPED1, RASSF10, SPATA6, WASF3, GPHN, TRIM26, ARHGAP5, CEP290, SLC4A4, USP6NL, G0S2, ZNF721, NKTR, HLTF, SMC5, LONRF3, EPS15, MID1, HSPB8, ZNF701, MAP3K5, SLC10A1, RALGPS1, RHBDL3, UVRAG, DCUN1D4, LGI4, PPP2R2C, CAMK4, PBX1, HSPA9, NAA50, HS3ST3A1, PRKD1, CUX1, FAM107A, FGF2, OPCML, SHF, AOPEP, SLC1A3, TCF7L2, HTT, DCAKD, HERC2, NAMPT, SLC15A2, NHSL1, USP3, GARNL3, WDR49, SLC7A11, ZNF346, NDRG2, MANBA, TBC1D23, RNF130, GADD45B, PCNX1, CTNNAL1, MARCHF1, NFKB2, EGLN3, TLCD4, ARMH1, JAKMIP2, TPST1, HDX, HFM1, AIG1, FEM1C, RIPK2, PADI2, LRP2BP, MT3, FNBP1, UTRN, PCNX2, LARP4, PMVK, MFGE8, SCP2, VAT1L, TFDP2, OTUD7A, CHKA, VPS13D, MCPH1, DGLUCY, BDP1, SCUBE2, CACNA1A, FBXO30, HPSE2, ITGA7, NWD1, KNOP1, CACNB2, U2SURP, CHD8, MPRIP, UBC, USP24, UNC5D, FBXO32, TCIM, FGD6, HSPB1, GRM3, LUC7L3, GPSM2, HOMER1, GATM, TRPM3, SLC25A29, ITGAV, MMD2, SRRM2, METRN, BAZ2A, FANK1, MAGI1, DYNC2I1, ARID1B, CEP162, PDSS2, EIF2B3, SYNE1, CYLD, TACC3, ZFAND6, CCPG1, TSPAN5, AP1AR, CALU, ICE1, NT5C2, ERRFI1, PABPC1, RANBP3L, PLOD2, DYNC2LI1, CFAP96, COBL, NKRF, PHF3, LHFPL6, LIN52, KLRD1, PRXL2A, HDAC8, GOLM2, CLDN10, FADS2, FKBP5, BCAS3, ACO1, RBM6, CHD9, DCHS2, STRIP1, ANKFN1, HIBCH, MTCH1, PRNP, CRLF3, KCNIP4, TMPRSS9, DLG2, PM20D2, SUGT1, JUNB, PDE8B, MAFF, PLCG2, SREBF2, MBOAT7, NR3C2, OSBPL11, CCNH, TENT5A, ADAMTS17, ADAMTS19, UBAC2, PCM1, TRAPPC9, HSPA1L, NLGN4Y, ZEB1, B3GALT5, DNAJA1, ITPR1, BCAR3, CRYL1, CREM, R3HDM1, NAALADL2, ALG14, BICRAL, HSPA8, CLK3, SLC39A6, SPART, DNER, OAZ1, TAFA1, ACTG1, WAC, PPP4R2, NPRL3, ANKRD37, SOD2, ZEB2, RERE, S100A1, PPIP5K2, SNTA1, TSC22D2, RASSF8, KCNMA1, OSBPL3, MYEF2, ALCAM, ANO10, ARSJ, GPHRA, SEPTIN9, EPHB1, SOX4, CTIF, SPIN1, KANK1, SELENOW, TBC1D5, PRRT2, ANKRD26, FZD3, GFAP, NFKB1, HNRNPU, CDK8, AHSA1, DAPK1, FNIP1, KLHL25, OXR1, MBNL2, NFAT5, NCKAP5, VTI1A, CNNM2, LRRC23, ANKLE2, IL6ST, LIFR, TRAF2, CAST, CLK1, APBA1, TTC28, TRIO, FER, DTNB, NRIP1, IRAG1, SALL3, ZRANB3, SCFD2, SDCBP, SGCD, DCAF5, FERMT2, MARCHF5, SLC8B1, SLC9A9, PRP4K, AKAP8L, RALGAPA1, CEBPB, ARID4B, ZSCAN5A, MAPK8, CRIM1, EIF4E, ADAMTS1, BMP2K, MACROD2, ACER3, GOLGA8B, CERS6, RBMX, KNDC1, DNAJC7, SLC25A43, PRKAR2B, SMURF2, AP1G1, CAPZB, ATP6V1C1, DLGAP1, RGS2, ADAMTS10, SESN3, SPOCK1, SCAF8, GCLM, LONP2, PNPLA7, ZNF83, P4HA2, ARL8B, CC2D2A, TBC1D22A, SENP7, SUCLG2, ALDH1A1, CCDC59, ABHD3, CCDC138, BIRC3, PAQR8, AHI1, ZNF280D, PHC2, PPP2R2B, CSMD1, NKAIN3, SRSF11, RNF115, ENTPD1, GPC5, RBM26, DNAJC1, MRTFA, SEC14L1, GJC1, RNMT, CDH4, USP38, PDE7B, ZFYVE16, DYNC1H1, ETNK1, CCDC14, BPTF, SLC39A11, GNG12, PLPP1, DGKZ, ADAM17, ZER1, MSX1, MAK, RBPMS, FRMD4A, ARFGEF1, CRB1, ST13, LDLRAD3, MOK, ZMYM4, CHDH, MAP2K5, PLOD1, SDCCAG8, ARRDC3, TRAPPC12, YLPM1, SLC25A31, NCOR2, CPT1A, IMMP2L, ADCY2, LDLRAD4, WSB1, ACTRT3, ANKRD36B, ZBTB11, PDE7A, CEP170, CDH11, ECHDC2, KPNA5, MLLT10, RBM33, SESN2, RNF38, ESRRG, UBE2D3, SOBP, SERPINH1, GNAO1, SCAPER, ASCC1, CLEC16A, CALN1, RAB11FIP3, ZNF251, SHPRH, NTM, DDAH1, PTPRM, HSPA5, MICALL2, NFIB, AP3D1, HOPX, TIPARP, FGGY, HERC4, PRKN, PAPOLA, NBPF19, ERBB4, NEB, BACE2, DHRSX, HMGB1, NKAIN4, APPL2, SLC20A2, BCL2, CHL1, WDR70, SLC44A3, PTPN4, APP, ZNF91, LRRC4C, GPM6B, GON4L, PIP4K2A, TUBGCP2, FREM2, IARS1, ZNF423, NUFIP2, FOSL2, WDR7, TBC1D1, EXOSC10, UBE2H, UBE2W, CCDC121, TENT2, SMARCC2, FAT1, GSTM2, SLC25A12, GRIK4, RGS6, P2RY14, RAC1, CALM2, KITLG, NUP210L, RNPC3, CD83, TMEM135, USF3, PSAP, ACOT11, SETX, TCP1, DEDD2, DPF3, SRGAP3, LGI1, XPA, ZSWIM5

Column: pnas.2300052120.sd13.xlsx-OPC-GeneId
Caption: Dataset S13 (XLSX)  Click here for additional data file
Genes (1483): UBE3D, KLRD1, AFDN, IQCB1, DNAH11, USP25, LRIF1, LRP2BP, PLSCR4, EPS15L1, MARCKS, MTSS1, TICAM2, MAP4K3, CDK2AP1, SUSD6, EXT1, MYH10, CRYAB, PHACTR4, PCDH9, RBMS3, AGAP1, SLC4A4, LHFPL3, FEM1C, GOLGA8B, LRATD1, ZNF609, ETV5, DENND5B, BRAF, VPS8, HLTF, CALM1, EPB41L4A, ARHGEF10, NGRN, CEP192, KIAA0825, ACTR3C, ANK3, PPM1L, REPS2, NFATC3, SLIT1, MMD2, PPP1R14C, MBNL2, DNAJB1, MATR3, KLF12, EXOC5, NACA, TIMM23B, PCLO, SCMH1, ZUP1, AHSA1, TPK1, C3orf70, CENPV, SPIDR, CDH13, IL17RB, TNPO3, SYN2, RAB27B, BABAM2, ADAMTS17, DOCK10, CCT5, UBE2B, PEBP1, PCCA, MEF2C, FBXO11, RNF111, EFCAB7, ZNF721, MKRN3, GPSM2, SRP14, KLHDC10, TLE5, NPEPPS, GLCCI1, ANKAR, R3HDM1, MTMR7, BCAN, SAMD4A, TMOD2, TRPM3, HAUS2, STXBP4, GMDS, CYFIP2, ATP8B1, DTWD2, TCAIM, HSP90AA1, ACTG1, MARK3, CCT2, TSEN15, PBX1, ST7, ZKSCAN1, OGA, RBMX, DENND2B, TMPRSS9, HSPA8, SAMTOR, SHISA6, CWF19L2, NELL1, CSTF3, NLGN4X, ANKS1B, HNRNPH1, RANBP2, PLPPR5, LRRC4C, UMAD1, COL8A1, P3H2, STX16, MACO1, CSTPP1, GTF2F2, ST18, CSGALNACT1, PHF2, KHDRBS1, PLXDC2, CLK1, ANGEL1, NRSN1, CLEC16A, HELZ, GADD45B, DSEL, SPTAN1, GRIA1, RSRC1, CLU, CNTN5, RPS15, NSG2, ABTB2, CHIC2, KCNK2, MXD1, LRIG2, APBA1, COMMD10, GPM6A, RFX7, NTRK3, ATP5MC2, CACNA1E, GPNMB, TUBA1B, CHSY3, DBI, C10orf90, PPP1R15A, CLSTN2, PELI2, DNAJB6, SNAP23, LARP4, ENOSF1, SAMD12, KCNMA1, SNX29, CTNNA2, ASIC1, CCT8, PRNP, CSRNP3, PDIA6, MPDZ, BCL2L14, WNT5B, PIGC, HSP90AB1, CD63, CNTN6, P4HA1, SLC1A2, RGS2, TULP4, CTNNAL1, ZDHHC20, RALGAPA2, PID1, CDH6, NCAM1, ACOT7, CILK1, ANKRD36B, SERF2, SELENOW, EML4, GLS, EIF2AK2, OXR1, ARHGAP10, MRTFB, MYO9A, MTSS2, CLIC4, EIF1B, MEST, MAP1B, XPR1, SEPTIN11, PDS5A, UBB, XPO1, ANGPT2, WDR7, B3GLCT, RPL21, CALD1, PLCB1, DYNC1I1, TTC8, AGMO, GRID1, ZC2HC1A, PTPRD, SCLT1, ZNF462, COPA, CC2D1A, MAP3K13, SORBS1, PLOD3, PTN, SH3KBP1, EPB41L3, MBOAT7, DNAJB2, ZC3H15, BCL2, TAFA5, FBXL17, FAR2, SPRY2, ATOSA, DNAAF9, RPL7A, PMVK, PTPRT, PNLDC1, TACC2, TNK2, DIP2C, AUTS2, NME9, SEPTIN7, STAT2, MTR, ZNF438, CAMK4, MICU3, NBDY, FBXL4, SPON1, ARHGAP21, CADM2, ADCY2, DIPK2A, APTX, RAPGEF4, ANTXR1, PCNX4, RPL37A, TUBA1A, ZFAND2A, SNTG1, ADAMTS9, NBPF26, VWC2, TRIM26, MCF2L, ATRNL1, SPECC1L, RPL28, CA8, NEK1, ARID4B, MAP4K5, ALDOC, PAK3, STX8, PKD2, PRICKLE2, SCN3A, NLK, PDZRN4, DNM3, PTOV1, KLRC4-KLRK1, ZFP14, ELOVL5, ATP2B4, HNRNPK, TTLL11, MAP2, TNFRSF21, CA10, NFIB, MEGF10, TARBP1, STAT5B, SERINC5, SPATA13, MYRIP, DOK6, ANKRD12, GPATCH8, RPL3, GRM5, ZNF516, TPT1, KCNT2, PTPRE, APP, SPSB4, MALT1, LGI2, CENPP, MT3, ZSWIM6, HERC1, LIMD1, CAMTA1, ITPRID2, YBX1, AKAP7, EEFSEC, GAB2, CCPG1, KIF26B, MTREX, SMYD3, SLC35D4, STK39, ABI1, GIPC2, ADCY8, DIXDC1, ZFPM2, FGFR1, POU2F1, ST3GAL6, SLC2A13, ZNF714, IBTK, APOE, AFAP1L2, CAPS2, STRBP, RSRC2, ERC2, ICA1, OTULIN, PHACTR1, HIPK1, BEX3, MINDY3, WHRN, STIP1, PCGF5, FNIP1, TLN2, NAA50, KAZN, RCAN2, NRXN3, RAP1GDS1, HECTD4, OAZ1, CMYA5, PUM3, PTPRK, CDYL, AGFG1, TMEFF2, PBRM1, GALNTL6, PGK1, SEMA6D, NAALADL2, LRBA, RPL18, USP54, PHF8, C17orf67, CACYBP, PCBP1, ABHD2, KLHL28, COPS2, OSBPL1A, TMEM232, NAV1, UBXN2B, PDZD2, MOB3B, DGKE, FBLN2, JAKMIP2, MTCH2, LAMA4, SETBP1, TIMP3, ZNF875, SOX8, LHFPL4, TGFBR1, PPP2CA, XPA, GABRB2, TECR, GTF2IRD1, RIMS1, YY1, ATP5F1E, NAA16, SBF2, AKAP19, SNCAIP, NCOA2, ADAM32, CSMD1, SEC22A, EIF4G2, WAC, GFM2, ACTRT3, EFEMP1, ATP1A2, UCHL1, PWWP3A, SLC7A1, PTPRA, ETNK1, TALDO1, NDUFB8, ZEB2, UTRN, FBXO7, FAF1, PDXDC1, PPID, CREB5, NSD2, BANP, PEA15, MID1, SPAG16, ATCAY, JUN, ZNF536, RGMB, FRMD5, ZFP90, PRH1, CREB3L1, CERS6, PNISR, MINPP1, TTC6, PLAT, NUFIP2, PPP1R15B, YARS1, ARPP21, TRAF3, TXNIP, TCF12, CCT6A, CAMK1D, UBE2W, XYLT1, MORC4, ELMO1, HSPH1, EIF2B5, UBE2F, FKTN, PARD3, EIF4A1, FXR1, DPYSL2, SERPINH1, ZFAND4, PLAAT1, MOSMO, EYA2, TUBB2B, ALOXE3, JAG1, RBFOX1, TTC17, PAPSS1, ATP13A3, PNN, FCHSD2, ATXN7L1, KATNAL2, PTPRJ, MLF2, NKD1, FOS, METTL21A, ARK2C, TBC1D19, EIF4A2, C2orf72, SH3RF3, MYO7A, STIM1, BBS9, RPL17, HUNK, SNRPN, NCALD, TENT5A, PPP6R2, MAP4, DOCK1, RUSC2, FOXN3, GRIN2B, FRRS1L, MB21D2, ANKUB1, AFF4, ATP5F1B, CUEDC1, MAPK8, PGM3, KLHL23, SFMBT2, TTC28, MTCH1, SNX3, FGF13, AFAP1, TMC4, SYNE3, PTGDS, TLL1, CDKL5, GPN1, CTNND2, DNAJC7, KRCC1, MRTFA, HSD17B12, ZC3HAV1, GRIK1, RASAL2, CACNG2, ATP6V1C1, FGF14, STK33, SERGEF, PCNX2, HSPA4, TARS1, RAB3C, RIC3, EEF1G, FAXDC2, KCNQ2, PRMT3, RGN, DRC8, KCTD1, DDX5, SEMA6A, DYNC2H1, ABL1, SLC35F1, MARCHF6, CNTNAP2, PMP2, SOBP, NASP, BANF1, USF3, MKNK2, SIK3, TCTN1, SUSD5, TYW3, RAD51B, FAT3, PKDCC, HSPA1B, UBR1, TRIM62, ZC3H8, RPS28, NUCB1, KCND3, RPRD2, GSG1L, STK11, CHORDC1, HSPB1, BASP1, ZNF385D, SCN1A, GRIK2, SMARCA1, CALN1, STK10, UNC5C, SDK2, NFAT5, HSPA4L, ICA1L, PRKN, TANC2, FBXW4, MRPS14, TUT4, NOVA1, HDHD2, BMS1, SLC9A9, LRRN1, TRIO, TNR, GALNT1, RORA, CXADR, GTF3C3, TAF15, SLAIN1, WDR70, DARS1, HSPE1, LRFN2, SH3D19, ADAM17, KLHL24, ATXN2L, MACF1, ZBTB11, GRIP1, INSYN2A, RGS7, EFCAB13, SH3BGR, LINC02798, TRERF1, UPF3A, SUSD4, VEGFA, MORF4L2, CACNG4, PURA, DNTTIP2, RPL36, ZNF281, ZNF24, FBN2, NSRP1, HMX1, IGSF9B, CTNNA3, DNAJA4, SHISA9, EIF4G3, DICER1, DOP1A, SHOC1, KIZ, BICRAL, NKRF, PAK5, FADS2, RNF213, DENND11, USP24, MROH9, SIX4, N4BP2L2, JAZF1, SLC25A13, FERMT1, TFDP2, BACE2, WDR82, MIGA1, TRIB1, FGGY, P2RY14, TASOR, GNG12, SLC39A6, AFG1L, SCAPER, PMP22, AFF1, ZSWIM5, SLC44A5, ENOX1, VPS35L, LARGE1, NECTIN3, WASHC4, GRM7, PPP2CB, MARCKSL1, MAP1A, TBC1D5, AFF3, LRMDA, SIRT2, ELMOD1, PLPP3, AOPEP, PLD5, SESN3, SRPK2, AHCYL2, EXOC6B, RIPK2, SLC24A2, CASK, SCUBE2, TRAPPC9, DUSP16, INKA2, CTXND1, PDE9A, CCDC88A, KIAA1328, MIB1, PRDX1, PTPRG, MRPL18, PKP4, LUZP1, DAAM1, GALNT2, MCL1, ADARB2, NME7, CCT3, CHN1, OPA1, YWHAG, PTPN13, RSRP1, PTPN9, GAPDH, PPP2R2A, BACH2, TOGARAM1, DLC1, MEF2A, ZNF608, SEMA3E, MAGI1, FKBP5, HSPA9, SUCLG1, BCAS3, SMS, ST13, KCNN2, BSCL2, HIPK2, GNAS, ZFHX3, GNG7, CDK8, CBR4, NEO1, PLP1, CD59, SVIL, P4HA2, HMGB1, BTBD9, NHSL1, SLC60A2, NR3C2, CDH4, RELCH, ATP2B2, ADAM9, HERC4, TSPYL4, STK32B, TUT7, ZC3H11A, FARS2, MAK, DPH6, CRPPA, MAST2, DKC1, NBEA, TSHZ2, OPCML, EIF5, ARSB, IER5, ZNF565, AGO4, TENT2, GDAP1, RASA2, CHLSN, RPS2, VWA8, EML6, NEGR1, TMEM108, CACNA1D, PSME4, TJP1, SLC10A7, SP4, LRRC3B, ARB2A, COL27A1, NKTR, CCT4, JDP2, HS6ST3, ATP2C1, AP4B1, LRRC28, LRRTM4, FAM168A, IARS1, DST, MCF2L2, POU6F2, BCL9, DLGAP1, SPATS2L, TET1, GPHRB, IL6ST, SLC38A2, CCSER2, RPSA, UBE2D3, GPC6, DNAJB4, CRYZ, COG6, ASB3, TMEM178B, TCEAL9, FREM2, TLE4, TBC1D14, NALF1, SNX13, SEPTIN2, NFASC, ABHD3, BMERB1, CNTNAP5, LYST, NLGN4Y, RTN4, UHRF2, NSMAF, XPNPEP3, USPL1, TET3, TMEM117, QKI, ARMCX5-GPRASP2, SLC25A53, VAPA, EPB41L5, CLIP4, TRA2B, CBR1, CACNA1C, FBXL2, B4GALNT3, MAMLD1, ADCY1, CHCHD3, CD9, DIPK1A, NOP56, GRID2, FMR1, GALNT11, SSH2, RABGAP1L, RPLP0, NT5DC3, INO80D, PLPPR1, TSPYL2, SH2D4A, MIER3, SYT9, RPLP1, GPC5, SND1, ANO2, APOD, CLVS1, SFSWAP, RCOR3, CNN3, SQSTM1, LANCL2, TAFA1, STK40, ENTREP2, GRAMD2B, PRLR, AZIN1, UBQLN1, RYBP, EWSR1, SYBU, NALCN, IGSF21, LDLRAD4, DLG2, ZNF254, NCAM2, RAB3GAP2, AHNAK, RGS12, LTBP1, CDH20, RPL10, TPM1, ADAMTS3, TRAF2, COX6A1, ZNF521, KLHL7, SCG2, CHRM3, GRIK3, GHR, PDE8B, HLCS, HNRNPA2B1, RALGDS, TANGO6, PIP4K2A, EEF1A1, RALGPS1, TEK, MYT1, RO60, IL7, SULF2, ARHGAP5, ANXA5, OXCT1, PLCG2, EXOC4, SMARCC1, EGR1, KIF1A, SCN9A, DIS3L2, CRY1, DENND1B, ATPSCKMT, COL16A1, ANKRD36C, RUNX1T1, PLA2G4C, INPP5A, GAP43, TANC1, GLMN, GFPT2, SLC38A1, CAMK2D, CNP, SUCLG2, TSHZ3, TBPL1, CYP39A1, NMNAT2, CNTN1, EPC2, ARL15, IRF2BP2, PROX1, TAF7, CAB39, RIMS2, PPP1CC, PDE3A, YWHAQ, FAM184B, NRG3, KLHL25, PI4K2B, MYEF2, SMURF2, PCNX1, HGSNAT, DDAH1, TAFA2, CCDC85A, DCAF7, OSBPL3, PDE4DIP, PHYKPL, SKIC8, REV3L, FBXL7, EPM2A, PTPRN2, EIF4E, FXYD6, C9orf153, NXPH1, PACC1, PDE5A, LHFPL6, C2orf80, CSNK1A1, CRLF3, JMJD6, SLC10A1, SUSD1, CERT1, HIKESHI, NRXN2, GNPTAB, RANBP17, KCNJ16, BCHE, HYCC2, NTM, RBFOX2, BRINP1, PDS5B, NTN1, ASTN2, FOXN2, NUP42, TMEM132D, TBL1XR1, CDK6, ANO10, BCAS1, UBC, PPIP5K2, BDH1, MAP2K4, CACHD1, ARMH3, CACNG8, SPOCK3, KCTD8, TPST1, PPP2R5C, ACSL3, KCNH7, MSRA, CGAS, CPLANE1, SUGT1, CARS1, LSAMP, BNIP3L, KSR2, ZDHHC11B, ADK, FKBP4, EPS8, THSD7A, RBAK-RBAKDN, HES5, PPP1R18, OPHN1, RAB39A, NAV2, PROM1, RPL8, TRPC1, PDE7B, DCLK2, NKAIN3, MIF, PHF14, HNRNPF, CCNY, AGBL4, SYNDIG1, SLC7A5, KCNMB2, EEF2, OSBP2, PIWIL2, RNF216, SYN3, ZNF248, SPATA7, ZBTB20, CNOT2, ROCK2, CLIP2, TUBB4A, GPR75-ASB3, BZW2, SDK1, HSPA1A, EIF1, MRPS6, PLOD1, ERBIN, CYRIB, DIPK1C, ARMH4, TNNI3K, NRXN1, MYO5A, CFL1, RAB3IP, PSMD12, PTMS, ATG2B, PREX1, ZEB1, SPOCK1, CCDC81, IRAK1BP1, DHDH, ZC4H2, RPAP2, RABGEF1, FMNL2, FILIP1L, SLC8A1, FNDC3A, MAP2K6, NTNG1, UBE2H, PPIL4, CBFB, LRRC49, ITGB3BP, FNBP4, SLC5A3, LRRTM2, SEC31B, SYT14, SPART, DNAJA1, LDLRAD3, JARID2, STRAP, BCAT1, NEK11, BAG3, PAM, PAIP2, SORBS2, PIBF1, MYRFL, COP1, PRICKLE1, CHD1L, PTAR1, SLC6A1, FAM199X, CRADD, SLC49A4, ATXN10, WWOX, MIA3, DACH2, CAP2, RESF1, IRF2, NPAS3, KCNAB1, SORL1, ADAMTS6, KAT6B, GRIA3, PLEKHA6, GABRB3, PRKCB, SGIP1, CIT, TCF7L2, USP45, NSD3, TNKS, USP34, SCYL2, TASP1, YTHDC1, TAB2, RPL15, HSBP1, FUS, ATF4, FAM184A, RPS6KA3, PAPOLA, ZFHX2, KAT2A, COL4A3, CYLD, SLC1A1, RPS19, EDRF1, ST6GAL2, DYNLL1, ZNF326, TSHZ1, RAC1, CHST11, RNF38, PPFIA2, DOCK9, NOP58, MFSD2A, NOL4, ANKHD1, RUVBL2, BEND4, ARHGEF26, WSB1, AK5, PRKRIP1, KIF14, GNAL, LRRFIP2, NIPSNAP2, CHD2, TDRD3, STXBP5L, KIF16B, PTPN4, ME2, BRINP2, PRPF40B, GALNT10, SGCD, GKAP1, MOB1B, S100A1, OLFM2, NBAS, RASSF8, PHF21A, DDX17, CBFA2T2, SOD1, MCU, TASOR2, UNC13C, RPL39, PPP3R1, FERMT3, ASXL3, PHLDA1, CNNM2, ROBO2, SGK3, CLASP1, SMAD3, KLHL5, CTNNB1, RFX4, RSBN1L, TSPAN7, CDK14, MAPT, AEBP2, KDM5A, ATRN, PLXNA4, ASTN1, B3GAT2, PCDH15, XKR4, DPP6, TENT4B, ATP6V0C, UBR2, CCDC171, SMARCA2, ZNF33A, THBS2, UBAC2, CCDC144A, FBXL14, SMAD1, LIMA1, MARCHF1, HIBCH, RPL13A, DPYD, NRG2, DAB2IP, FOXJ3, PIP5K1B, DGCR2, TOX3, SUMF1, HSPA6, KAT2B, AP3B2, MED12L, GADD45A, HEPN1, FAM13A, AMZ1, SGCZ, BACH1, GLDC, LRPPRC, CCDC59, EPC1, SHF, FAM222B, CC2D2A, MYO10, TNFSF13B, SLC3A2, PGAP1, KCNIP4, KIAA0319L, DISP1, FIP1L1, GGT7, FRMD4A, MAP3K4, OTUD7A, FTL, PRRT1, SLC4A10, CHD6, NUDT9, HECW2, SOS2, TMEM132B, G3BP1, PRR12, AIG1, DNAH9, NRIP1, ACACA, STPG4, MATN2, FGF12, CNTN4, RPS6KA2, NEXMIF, GPHRA, RIT2, MFF, RAPGEF6, KCNK1, SORCS1, ITGAV, HNRNPU, ZNF106, HSPD1, RPS9, FTH1, MAGI2, OGT, ME1, ZZZ3, RPL41, SLC25A12, SLBP, SLC4A1AP, KDM4C, KIAA0408, KTN1, ZCCHC24, CNTNAP4, GCNA, NR6A1, YTHDC2, SEPTIN8, ASIC2, GLRX5, GGA2, MBD5, AP5M1, RADX, MRPS28, BAIAP2, JUND, RANGAP1, CAST, EPN2, MEGF11, NCOA3, PTGES3, GABARAP, ARHGAP31, DECR1, TCP1, BMI1, SMC5, RNF10, UNC79, PDE4B, SCFD2, ILRUN, ORMDL1, MKLN1, MPPED2, FBN1, CACNA2D3, GSAP, PLPP4, FUBP1, TRAF6, RECK, SASH1, SMAP2, FRAS1, PPFIBP1, CHDH, NUDC, JAM3, ARHGEF28, KANSL1L, METTL25, ZNF292, NCKAP1, PPP1R9A, FHOD3, PRTG, GPBP1, PDXK, PPP2R3A, ADAM22, DCC, KLF7, PPP1R16B, ACTB, TOX, GDI1, TMEM131L, ZNF708, SETD5, ZNF83, KCTD16, SPATA6, INVS, DIP2B, L3MBTL4, RERE, KCND2, MOB4, AHCTF1, DPF3, HFM1

Column: pnas.2300052120.sd13.xlsx-OL_II-GeneId
Caption: Dataset S13 (XLSX)  Click here for additional data file
Genes (337): LARGE1, CNTN6, PTPRK, CTTNBP2, VIM, DAAM2, NKRF, RETREG1, CDH6, GRM3, COLEC12, GPBP1, HSPB1, C14orf132, KALRN, CPE, FAT4, PRDM6, RGS5, COL11A1, PDGFRB, CCDC102B, GALNT17, RANGAP1, SLC12A2, PALD1, C8orf34, NEURL1B, EYA1, MOB3B, DLC1, BCL6, COL24A1, ADGRB3, BICC1, EBF1, NOTCH3, FKBP4, TNFRSF21, ALCAM, NPY1R, TASOR2, BLTP1, ATP13A3, PTPRG, CD38, P2RY14, IGFBP7, MOB4, CACNA1C, TENT5A, COP1, ATP2C1, PRKG1, SNCAIP, SGIP1, BMP4, ITIH5, MRPS6, PDE4B, DENND2A, ATP1A2, LPL, C1QTNF1, BAG3, TRPC4, RERG, NECAB1, PTGES3, SEPTIN11, SLC37A1, GRK3, PHACTR2, COL4A4, SLC30A10, OPCML, SSH2, SPECC1, SLC5A3, STAC, FRMD4A, UTRN, CRABP1, DACH1, MPPED2, RAP1GDS1, PTEN, PLXDC1, ARHGAP29, PDE7B, GPC5, RGS4, PITPNM2, MPRIP, NTN4, ASAP2, SPTLC3, SH2B3, ARHGAP42, MRTFB, WDR41, FGF1, PTPRD, MGAT5, RERGL, MAP2, PTH1R, XPO1, ZEB1, PDE8A, FXR1, GRHL1, SNTB1, FMR1, CRYAB, COBLL1, HSPA4L, LAMC3, HUNK, FGF12, ABCC9, KANK3, DNAJA4, LHFPL6, MGLL, ARHGEF6, KCNIP4, RIPOR2, HSP90AA1, SLC6A13, AGRN, BACE2, WASHC4, LCLAT1, PDZD2, NFASC, CEMIP, SPARCL1, HSPA1A, LSAMP, TBX2, HSPH1, AHSA1, OGA, GALNT18, DAB1, FGFR1, KCNK3, LPAR1, DAB2IP, PPFIBP2, SULF1, TRPM3, PWWP3A, HIBCH, ERBIN, CERT1, HSPA1B, IL18, ENOX1, TESC, CPPED1, CPAMD8, WDFY4, COL4A3, NUDC, SLC6A12, MID1, HSD17B12, SOX5, PIK3CD, ECE1, ETS1, MRTFA, UNC5C, ANO3, GJC1, GPC6, SLC38A11, SEM1, TNS1, DNAJB6, HIGD1B, DENND4A, FLRT2, FGFR2, TIMM23B, TTN, RBM20, SAMD4A, SLC12A7, CA4, DGKB, CPLANE1, ARHGEF17, CGAS, HSPE1, MIB1, ADGRF5, RNF152, PRNP, TMEM204, DIP2B, RNLS, KLHL25, BABAM2, ABCB1, GUCY1A2, FAM13C, GABBR2, RABGEF1, EPAS1, FNIP1, PCBP3, PKP4, ADARB2, GRIK1, ADGRL3, CC2D2A, CCDC141, FAM162B, TMEM132C, C2CD2, GPER1, SEMA3C, SMOC2, KIAA1217, UBE2H, SLC40A1, A2M, AGAP1, CHST15, MTSS1, SORBS1, AEBP1, PPARGC1B, DIXDC1, HSPA6, BNC2, LPP, NOSTRIN, HSPA4, IGF1R, LZTS1, LDB2, KIRREL1, KANSL1L, RO60, ZFAND2A, ABI3BP, SEPTIN7, CLIC2, GGT5, SLC13A3, CLU, PHLDB3, STARD8, MAOA, LAMA2, AOPEP, REM1, CCM2L, PKP2, HES4, TRPC3, RAPH1, NRG2, MEF2C, PRKN, FRMD3, CYSLTR2, ATP1B3, LRFN5, DNAJB1, ARNT2, NR4A1, RGS6, GUCY1B1, ABHD3, CYTH3, SRSF7, APCDD1, TANC2, GRM8, SLC24A3, SLC7A2, HMGB1, NCK2, PLCG2, SYTL2, STIP1, ARHGEF28, FRY, HSPD1, PTGDS, PAPSS2, BCAR3, ARHGAP26, EPHA7, DENND2B, RAPGEF5, CHORDC1, MDGA2, GNAL, BCL2, PNLDC1, INPP4B, TUT4, CNTN4, CHRNA5, SLC6A1, PDE1A, TJP1, RELCH, RORA, RFTN1, CAP2, CCDC3, ADGRD1, CACNB4, SLC20A2, ST13, TRIM13, EPN2, CALD1, RSRP1, BMP5, TRPC6, SH3BP5, DAPK1, ANO6, SNRK, EDNRA, APP, IGF2BP2, MYO1B, RHOJ
